Source: Rummagene, which extracts columns of genes from supplementary tables. Genes are given as human symbols even where the study used another organism, and not in the table's order.

Genes (5): CCNA2, CCNB1, KIF20A, TOP2A, UBE2C
Column: fgene-09-00469.nxml--Gene
Caption: Table **2**  Hub genes with high degree of connectivityTOP2ACCNB1CCNA2UBE2CKIF20A

Genes (166): ABCA3, ABCA6, ABCA8, ACVRL1, ADCY4, ADH1B, AGTR1, ANGPT1, ANKRD22, ANKRD29, ANLN, AQP4, ARRB1, ASF1B, ASPM, ATAD2, AURKA, BUB1B, CAV1, CAVIN2, CCNA2, CCNB1, CD36, CDC20, CDC6, CDCA5, CDH3, CDH5, CDKN3, CEACAM5, CENPE, CENPF, CENPK, CEP55, CLDN18, COL10A1, COL11A1, COL17A1, COL6A6, CPB2, CRABP2, CXCL13, DAPK2, DEPDC1, DEPDC1B, DLGAP5, DSG2, DSP, E2F8, EDN1, EDNRB, EMCN, ESAM, ETV4, EXO1, EZH2, FABP4, FANCI, FHL1, FHL5, FOS, FOSB, FOXM1, GJB2, GLIPR2, GREM1, H2BC5, H2BC9, HBA2, HBB, HJURP, HLF, HMMR, HORMAD1, HPGD, HSD17B6, ICAM2, IGF2BP3, IGFBP3, IL33, IL33R, IL6, ITGA8, JAM2, KDELR3, KIF11, KIF14, KIF15, KIF20A, KIF2C, KIF4A, KL, KRT6A, LAMP3, LPL, LRRK2, LYVE1, MAD2L1, MAMDC2, MARCO, MCM2, MCM4, MELK, MFAP4, MKI67, MMP1, MMP11, MMP13, MND1, MS4A2, NCAPG, NCAPG2, NDC80, NEK2, NMU, NOSTRIN, NUF2, NUSAP1, OLR1, PBK, PDK4, PHACTR2, PIP5K1B, PLA2G1B, PLAU, PRAME, PRC1, PSAT1, PTPRB, RRM2, S1PR1, SCGB1A1, SCGB3A2, SELP, SFTPA2, SFTPB, SFTPC, SFTPD, SLC1A1, SLC6A4, SLC7A11, SLC7A5, SLPI, SPAG5, SPC25, SPINK1, SPP1, STX11, TCN1, TEK, TFAP2A, THBS2, TK1, TMOD1, TNNC1, TOP2A, TPX2, TRIP13, TTK, TYMS, UBE2C, UBE2T, UHRF1, VIPR1, ZBTB16, ZWINT
Column: Table_4.XLSX-Sheet1-Table_S4_Topological_features_of_all_nodes_in_the_PPI_network_of_the_DEGs
Caption: Supplementary Table **S4**  Click here for additional data file

Genes (249): ABCA3, ABCA6, ABCA8, ACADL, ACVRL1, ADAMDEC1, ADCY4, ADH1B, AGER, AGTR1, AKR1B10, ANGPT1, ANKRD22, ANKRD29, ANLN, AQP4, ARRB1, ASF1B, ASPA, ASPM, ATAD2, AURKA, BTNL9, BUB1B, C1QTNF7, C4BPA, CA4, CA9, CACNA2D2, CAV1, CAVIN2, CCDC68, CCNA2, CCNB1, CD36, CDC20, CDC6, CDCA5, CDH3, CDH5, CDKN3, CDO1, CEACAM5, CENPE, CENPF, CENPK, CEP55, CHRDL1, CIMIP1, CLDN18, CLEC1A, CLIC5, COL10A1, COL11A1, COL17A1, COL6A6, CPB2, CRABP2, CST1, CTHRC1, CXCL13, CYP4B1, DAPK2, DEPDC1, DEPDC1B, DLGAP5, DNASE1L3, DSG2, DSP, E2F8, ECRG4, EDN1, EDNRB, ELAPOR2, EMCN, EPB41L5, ESAM, ETV4, EXO1, EZH2, FABP4, FAM107A, FANCI, FCN3, FERMT1, FGD5, FHL1, FHL5, FILIP1, FLRT3, FMO2, FNDC1, FOS, FOSB, FOXM1, GCNT3, GJB2, GKN2, GLIPR2, GPM6A, GPR146, GPR87, GREM1, H2BC5, H2BC9, HBA2, HBB, HHIP, HIGD1B, HJURP, HLF, HMGB3, HMMR, HORMAD1, HPGD, HS6ST2, HSD17B6, ICAM2, IGF2BP3, IGFBP3, IGSF10, IL33, IL33R, IL6, INMT, ITGA8, JAM2, KCNT2, KDELR3, KIF11, KIF14, KIF15, KIF20A, KIF2C, KIF4A, KL, KRT6A, LAMP3, LPL, LRRC32, LRRC36, LRRK2, LRRN3, LYVE1, MAD2L1, MAMDC2, MARCO, MCM2, MCM4, MELK, MFAP4, MKI67, MMP1, MMP11, MMP12, MMP13, MND1, MS4A15, MS4A2, MT1M, NCAPG, NCAPG2, NCKAP5, NDC80, NEK2, NMU, NOSTRIN, NUF2, NUSAP1, OLR1, PBK, PCDH17, PDK4, PEBP4, PECAM1, PGC, PHACTR2, PIP5K1B, PLA2G1B, PLAC8, PLAU, PLEK2, PLEKHH2, PLLP, PRAME, PRC1, PSAT1, PTPRB, REEP1, RGS17, RRM2, S1PR1, SACK1A, SCGB1A1, SCGB3A2, SCN7A, SELP, SFRP2, SFTPA2, SFTPB, SFTPC, SFTPD, SGCG, SLC19A3, SLC1A1, SLC46A2, SLC6A4, SLC7A11, SLC7A5, SLIT2, SLPI, SNTN, SOSTDC1, SPAG5, SPC25, SPINK1, SPOCK1, SPP1, STX11, STXBP6, SULF1, SUSD2, TCF21, TCN1, TEK, TFAP2A, THBS2, TK1, TMEM100, TMOD1, TMPRSS4, TNNC1, TOP2A, TPX2, TRIP13, TSPAN7, TTK, TYMS, UBE2C, UBE2T, UGT8, UHRF1, VGLL3, VIPR1, WIF1, WWC2, ZBTB16, ZNF385B, ZWINT
Column: Table_2.XLSX-Sheet1-Table_S2_Information_for_the_DEGs_identified_from_the_GEO_NSCLC_datasets_log2FC_1_P_value_0_05_and_adjust_P_value_0_05
Caption: Supplementary Table **S2**  Click here for additional data file

Paper: PMC6194157
